Paper: PMC10160172 (part 2 of 3)
Gene lists read by software from the paper's tables and supplementary files (Rummagene). Names were converted to human gene symbols, whatever the organism studied; row order is not kept.

Column: 12975_2022_1038_MOESM5_ESM.xlsx-Astrocyte_PSND_vs_Control-Unnamed_6
Caption: PSD vs PSND for each cell type were tabulated (Fig. 1G and Supplementary Table **4**)  Supplementary file5 (XLSX 778 kb) Supplementary Table 4_ Full microarray DEG list
Genes (1403): DNAAF11 FUBP3 AADAT NLE1 OR1J2 MRPL46 PIK3C2B NT5C1A DNAJC17 ACTR8 ELAPOR1 CRH OR7G2 ZNF331 CUL1 TAF10 HSPH1 OPCML FCN2 RPL26L1 OR5M10 GTPBP8 HUS1B TPP2 PRTFDC1 RNF11 ANP32E ELP3 GABRB3 DDX11 CENATAC IL31RA NUS1 FMN1 PIERCE1 ZNF69 FBXW7 ONECUT1 SEMA4D NQO2 R3HDM2 XKR6 HES2 TARS3 NAP1L2 ANK1 NDST3 EDEM1 TYW2 ELAVL4 TRMT61B STXBP5L APLF ASH2L ACRBP AFF2 TMEM37 PMS2 LDB2 RIIAD1 STEAP2 OR2Y1 TMEM17 DNAAF19 YARS1 SERHL2 RTN4 DNMT1 MDK TCHH ARMCX1 TFDP1 MSL2 CAV1 THY1 ASXL1 SEMA5B SHMT2 SRGAP1 GOLGA8G SHISA5 BANF1 COL1A1 TDRD10 MYO3B GJA8 PLEK2 GABRB2 ACER2 RADIL ECHS1 MORN2 LEO1 RICTOR SNX29 ATP8B1 INSIG2 CENPV CLEC4G TCF15 DDX25 NR2F6 SPIN4 TBX6 PRKAG1 PDE1B SCYL3 U2AF2 PELP1 NKD1 ARAP3 CD44 NME6 SH2D2A HS6ST3 DTNB ABI3BP TMED3 ZMYND10 AXIN1 RHEB TMSB4Y TRIM42 COX5A GLRB CAPN12 NEXN SLC27A2 PHF24 MYADM VPS37C KRTAP5-11 CX3CR1 ATP2B3 GABRR2 ASIC2 BMP7 LY96 ADK POLR3A AGR2 GEM RGS3 JDP2 ELP5 LIX1L CORO2A CABP1 TAX1BP1 TCEAL8 DEFB126 KCNAB2 CCDC63 HGSNAT TRIM47 UCHL1 PDE7B PKP1 TSR3 TENT4B PCDH1 HAPLN3 OR8B4 LRG1 CDK14 CDKL2 ATP6V1G3 DNAJC9 KPNA6 SLC18A1 RYK GRIA1 ITGB5 B3GALT2 MAZ CACNB2 RNF41 GFUS C11orf87 REEP2 MPHOSPH8 SLC31A2 NOLC1 EIF4ENIF1 ATP5F1D BMS1 IL9R PRAMEF25 CCK CEP192 GJD4 RBFOX1 HNMT SNAPC4 ZNF396 RAB6B RSAD2 MBTPS1 CD48 FAAP100 CNGA2 IGFN1 FOXL2 DLG4 RAD9B FBXW2 EEF1AKMT3 GAGE1 PCDH11X CEP164 DNTT PWWP3B ZNF442 ACSS3 AAGAB PDHA1 BTN2A2 PTPN13 ST8SIA1 DPF1 PSMA8 PRKACB PGM5 ADCK2 POMK SRGN RAB3B KCND3 ATAD3A LAMB4 VASP SYT13 POGZ SUPT7L SLC25A10 SLC1A7 FBL FAM180A TMEM108 VBP1 MRPL42 KIF23 NEIL2 NYAP2 MPHOSPH10 TRIM9 BRPF3 CDC42 NDUFA6 SMIM10 DENND4A NDUFAF5 SLC49A4 SLC30A6 NSMCE1 EXT1 SGSM1 PRSS12 HCLS1 EPHX3 ACAN RPS6KB2 GPAT2 STRADB RPS6KA1 STRAP LRRC37A2 CDC27 PTBP2 ACOT8 AKAP3 RNF213 IFT27 ZNF138 PRKAB1 RAD51B FBXO42 HSPA12A SLC16A1 PLEKHA7 SRSF4 MME IPCEF1 CNTN3 PRAMEF1 ZNF254 WDR17 SH3BGRL2 ZNF689 CSNK1G3 DEFB125 KCNC3 CLEC16A PALD1 KRT222 KRR1 VAMP1 PITX3 ZNF382 RUFY4 ARG2 FOCAD KRT10 SNCAIP PTCHD1 SULT2A1 IGSF11 SPATA31H1 OTOGL CERT1 NUP160 AUNIP DDHD1 RP2 LAMA3 C1orf116 KCNH1 NEDD4L SLC4A7 NALF1 PCNP CADPS2 KRTAP1-1 RBP1 AMZ1 CAMTA2 GUCY2F PGAP3 TMEM254 PRR11 SPIRE2 PABPC1L2B MAP3K7CL CT45A5 DDX24 OAS2 AP5M1 CCND2 DNAI4 STOX2 DNAJB4 MAP2 RIPK2 OLFM1 WSB2 PSCA GLIPR1 NLRP1 CDH18 ZNF10 PCP4 NPIPA7 PPP2R2A CA14 SGK3 SGPP2 SLC9A8 MKRN2OS ETFDH RHBDD2 OR52J3 C2orf68 DSG1 SNAP47 KRTAP13-2 BTBD16 RTN1 TGFBI PRSS41 GABPB1 PPP1R1C GABRA5 ZNF548 H1-8 OR2L13 RABIF SLC25A26 CAMK2N1 GPN3 CYP4F11 UNCX GNAT2 LNPEP SDHA SPPL2A PSMB7 SMOC2 NBPF14 MRPL37 L3MBTL2 OR10S1 FLRT3 SCAP GABRA1 NRXN1 CDHR3 SCRIB PPP1R14A DNAJC30 FTMT NCR3LG1 DHX58 ZNF780B CADM3 CAV2 PTGR2 COX4I1 DEK ZNF195 RBFOX3 BCLAF1 CT45A2 NR4A2 FAM114A1 PLPPR4 SLC25A53 TAFA5 CHST1 NDUFA10 NEK9 GABARAPL1 EXOG DAP CISD1 C19orf44 NUCB2 TRPC4 TAS2R39 IL38 EEF1A2 SHKBP1 ZC3H4 KCNQ5 TTN PAIP2B KRT74 NCEH1 IFT80 GSDMA CBX6 CDC25C ABCB9 ZDHHC21 RHOBTB2 PLXND1 NABP2 EFNA5 SKP1 PA2G4 EPHB6 CFAP69 CTAGE1 SLC16A9 SLC2A9 DPPA3 ASPHD1 RTN3 SLCO5A1 PABPN1 TAL1 DLGAP1 EIF1AX LTV1 SCN2A TMSB15A SPANXA1 CCT7 AR ARHGEF10 FNDC10 ZNF705B KCNH5 MRPL27 CABP5 BTAF1 NEUROD2 F8A3 TEX9 ARL5B DRC3 KCNIP2 ZNF141 VEGFC ALG12 SLA RGS6 C10orf62 REEP5 HNRNPCL2 DNAJC3 MNMIP1 GLIPR1L2 ZBTB16 CIITA CCNJ FAM153A CATSPER1 GNL3L FKBP7 NUP188 TMEM205 PGAP4 PIK3AP1 PADI4 ZNF503 C1orf198 GAS2L2 ATXN7L3B CIZ1 CLCN7 ATXN3 HSBP1L1 CDC42EP3 ITGA7 HLA-DRB5 KDELR1 IL1R1 SCGB1D1 SPOCK1 DBX2 BGN FAHD2A SLC25A44 OR5D16 SETMAR SATB2 IMMP1L ATP8B2 LINGO2 ZBTB49 GPR12 APOO MAP1A PARP4 GPD1 TMEM130 UBTD1 OR2J1 RAB32 CDK2AP1 DHX38 DNAH8 VKORC1L1 CTPS1 LRRC7 GFRA1 CYP4B1 FERMT3 CAVIN3 FAM217B PPP1R12C TRPM7 INPP5E CXCR1 CLIC3 DDX6 SMAD1 GPR141 APBA1 CFAP36 ZNF556 PSMC3 ARPC5L PGBDF HPR ALG1L2 BTRC MOSMO RAB18 MOCS2 HIGD1B FOXN3 POGLUT2 MRAP2 CACFD1 CHMP7 REN HJURP TAF4 VIM PTPRN GOLGA6C PRAMEF5 PPP1R42 DCLK1 PTPRK SLC25A4 DTD2 GRIN2A GRM1 KLK12 DCAF11 SLC7A1 ADCY1 UCP2 LIMK1 RIMS1 OR8D4 DHRS12 BLCAP NPFFR1 YAF2 ATP5IF1 KCNQ2 PCDHB16 HNRNPF RPL22L1 ZNF20 RXFP1 ST6GAL2 LIAT1 TMEM40 DRC8 OR5P3 GSTM2 GRIN3A PPP1R16B IGIP TMEM131L RUNDC1 KLRF2 GSDME COQ10A CCT4 SMARCD3 PPP3R1 SPTA1 OR13C3 PTPRM RBM12B KALRN MED7 MASP1 CTBS RAET1E CCNY HNRNPUL1 YPEL5 MRPL12 GARIN3 NMRK1 TRIP10 PPARGC1A SRPX CPO MAP3K12 LRRC28 PDE4C PMP2 TCHP KAT6B PPP2R5E LYZ RDH12 C8orf88 APBB3 GLUD2 GMPR LCA5 NDUFA7 HPCA PGPEP1 GBP1 CEND1 XIRP2 ZC2HC1A CCDC9B POLB PDIK1L NBEA LCNL1 SCNN1B INTS2 UBE2F GNPTAB FOXC2 NMNAT2 VAMP2 TRAPPC4 AIF1L RIMS3 LSM6 KCND2 DCAF6 CELF1 DOCK2 DSTYK CORO2B LRIG1 NAALAD2 RPAIN ADGRL2 ZMPSTE24 NDUFA8 CACNB3 RNF40 BRF2 ST8SIA3 SLC2A6 FSTL4 TMEM151B MSI2 ZNF443 USP17L15 DACT2 HYOU1 ANXA5 TMEM151A ZDHHC3 FAM25A DAZAP1 EGLN2 B4GALT1 CRABP2 COA5 RYR2 GET1 WFDC10B TMX1 TSHB HIVEP2 BCLAF3 DCAF12 NLK CYRIA FAM13A CDH1 RFX2 FRS2 RBPMS SLC4A10 PEX14 DSCAM OR7C1 HES4 DNAH1 SUGP2 CEACAM18 KANK1 OR14I1 VIPR1 ARHGAP10 RREB1 PLEKHG4B SPIN1 POU6F2 PRNP MINDY1 COL27A1 OR4C3 ATP8A2 TEKT3 PPP5C ZNF398 XKR9 ATP6V1A OR5M3 ZNF615 ARSL IFNGR2 ARHGAP42 SYCP3 TIMM23 TAS2R5 TSPAN5 HNRNPCL4 CFAP45 ROMO1 NNT AGAP2 H4C1 DKK3 RASGRP2 CES4A INPP5D HAAO DGKD HMGN4 PLCB1 FBXL14 RFC5 ADH1C KHDRBS2 FBXO46 APOC4 LATS1 GABRG2 TMEM106B PPP6R1 CSNK1E BABAM1 SOBP DHFR CMIP CAT ENO1 PREPL C11orf21 BCCIP ART3 PARP14 BTN3A2 SNX10 COX19 FAM32A ZNF19 RNF34 ZNF780A MOAP1 BSG CPNE5 VANGL2 ADAMTSL3 TTLL6 CD200 AAK1 RNGTT PFKFB2 CDKL4 CCDC188 MDH2 H2BC14 OR6Y1 ZNF814 SNX19 STMN2 PIGN SCRN2 C8orf74 ZNF436 UGT3A2 ANKRD36 MTMR7 ENTREP2 TMPO ARHGAP15 APOBEC3C FAM117B PACRG HECW2 RIMBP3C KIAA1549L ANKFY1 GTF2H2 SLC35F4 CCL2 GFM2 GDPD2 ACOXL CITED2 ISCU ZNF385D IGFBP1 LILRB5 NEK10 SQSTM1 ANXA1 TSPAN18 LRRC57 IFI27L1 TEX47 DYNC1H1 ARL14 HDAC1 MYO9B INTS8 SLC2A2 EXTL3 IL7 YEATS2 KLF2 COL4A5 PPIP5K2 C12orf71 OR9K2 UTP25 OLA1 CABLES1 SESN2 ASAP2 KPNB1 RUNX2 CLASP2 PRAMEF9 RUNDC3A BAGE5 RPE RFXANK GALNT14 WDFY3 PHYHIP LRRTM3 LDHB SNX4 TFAP2D MAGEE1 TCHHL1 SFXN3 TMEM178A SLC12A6 RPL14 PARM1 FAM120AOS ZNF91 PRR16 SYBU VDR GCNT4 GPR158 UVRAG NF2 GSK3A CMPK1 HCN1 CELF3 MFAP3 SPMAP2 PLN KRIT1 ARL6IP1 PDE6B TMEM225 USF3 RAB20 LDAF1 RTN4IP1 TMEM232 ERAP2 SLC17A7 BDH2 TNRC6A MTMR11 EHD3 COX7B CKS1B SYT1 MXD4 TTC17 SERINC1 BLTP1 ATP13A2 DIPK1B PEX2 QNG1 FAM216A DNM1 LHX8 HUS1 LPCAT4 PSMB4 IL11 DNAH10 KLHL10 JMJD1C CAST GGT1 EIF2AK1 CASZ1 NAP1L5 PDE5A PLPP7 LASP1 ADAM2 NUDT5 PRIM1 TGFA IDS PUM3 TCF7 BLVRB ARPC2 PSG2 MARVELD2 C19orf18 RIT2 CNKSR2 SRP54 VRTN HAND2 SCG5 DDX28 INPP5F NRG3 CAP2 EPHA2 PAK1 MTRF1L CCDC85A NGEF WDR1 NPC1L1 HDHD2 COPS9 DNAL4 ASAP3 EXOC4 L3MBTL4 ILDR2 CCND1 RUNDC3B ARHGAP32 SULT1C2 PPP3CA COG4 RAPGEF6 ATG10 GARIN5A POTED R3HDM1 ZNF546 INPPL1 POLA2 SPATA17 FAM8A1 CDK5 NPIPA5 ERI2 NDUFAF4 ZNF883 ITGBL1 RBMXL3 C7 PRKAR2A STARD7 SPATA24 FCGR1A HOXB5 SLTM UBE2L6 LVRN DDO ATG16L1 RAB9B CD1D ZNF444 UGT2B4 LRRC74B CEP78 DHCR24 PTPRT SFN LENG1 MT1A GULP1 TMEM65 PON1 CHTOP TNR TMEM132D MB ZNF562 SPAG4 MICAL1 PRTG BNC2 FEN1 ZHX3 ZNF711 HARS2 ELP2 H2AC14 DUX1 CCNT2 ATP6V1G2 ADCY2 SLC7A8 SBSN KCNQ3 GPATCH11 ZNF23 SULT4A1 FIG4 VAT1L ZDHHC8 COLQ ADSS2 ACTRT1 AP2A2 SMIM5 TMEM243 OR8D2 ERCC8 SRRM2 TDRP PPP1R10 ARHGAP12 VSTM1 FAM204A TSPYL1 OTUD6B DNMBP NREP LIG1 TNKS SLC2A5 UNC79 RIC1 HNRNPCL3 SV2B MORC2 SMAD7 CCDC127 MT1H MCOLN3 GALNT17 FAXC CCN2 SCN3A OGDHL TNNC1 MAGEC1 EXOC5 SLC4A2 AMY2A SLC12A4 ECT2 VMA21 FUT3 ZMIZ2 RASGRF1 SPATS2L KCNS2 TMEM167A IFNA2 RNF185 PEF1 BUB1B MDFIC CRYM TP53TG3B RANBP9 TMSB15B BMF SRY BCS1L ZFAND1 IRAG1 RAB30 CCDC59 G3BP2 RAB11A NCOA2 BOLA3 TRIM60 PNPLA8 PLEKHM2 FAP NSF NPIPA3 TNFSF10 CDH10 CEP68 RO60 WDR38 FKBP10 RBFOX2 ADAMTS16 S100A3 PID1 NEK5 BTNL8 CHMP5 TP63 TUBA4A CELF2 RBM24 NUPR1 COL25A1 GFPT2 FBXL6 TES SPINK7 MUC4 PCNX4 MICOS10 SOSTDC1 ZNF646 DEXI CADM1 GNAZ TM2D3 FABP9 FAM177B SLC34A1 BMP4 WNT5A PAX6 MCCC2 ADAM23 CCDC158 FXR2 ANTXR2 UBE2D1 PANK1 RHOXF1 GHRHR SSBP3 CHERP TAGLN3 UBE2M ARV1 BPGM TMEM120A PIBF1 ANKRD18B SPEG GNG3 PHF19 USP44 IGF2BP1 DNAJC25-GNG10 CYP20A1 PTPRO CACNB4 CUTC NKD2 ZNF660 DYNLT2B RABAC1 CEP41 HYAL1 NTPCR QRICH1 BLK IAH1 IL17RA OCIAD2 SMPDL3A OR10A6 MLXIPL TTC9 MMADHC TIMP1 ARHGAP17 MMP19 STYXL1 PAK3 RGS19 ABCA5 SLC25A33 PGA4 CARTPT ZNF517 STRC C12orf60 CYP2C8 MYH2 TCERG1 DCLRE1C TRIM3 DYRK3 HMBS ZNF525 RNF14 APLNR STXBP1 BAMBI FBXO10 ATMIN ATP6V1E1 BORCS7 CCN6 ZNF74 DEFB105A RB1 BEX4 GSTZ1 PNPLA7 DRD3 CFAP77 XPNPEP2 MPRIP KRT6A TSSC4 SERPINI1 RBM15B MICOS10-NBL1 DRP2 CTSZ ZNF716 C5 RFX4 EIF2AK4 ZNF692 QSER1 NSUN4 ABL1 ATP5F1B MAPKAPK2 APOL4 SURF1 DRG2 TESPA1 EXO5 PCYT1A PTER HECW1 ASAP1 CDH3 SYNJ1 HMGN5 MTA1 NAPSA ROBO2 ADCY5 SRSF6 SACK1D PHF5A EEFSEC KCND1 SERINC3 PGM2L1 ZNF737 FGFR3 METTL6 NFS1 SENP7 JHY PLTP ZFYVE27 CDC42EP1 SLC24A3 PPP1R8 CAMK1G GRM5 SRP72 GOT1 DDR2 HYI NRN1 KRT24 FAM133B ZNF425 KIF5C RAP1GAP AKR1B1 MAFK FGF6 ELAVL1 EML6 EFCAB9 PDP1 PIANP FAM171B MRPS21 OSBP2 SLC3A2 MOB3A OAF ATP5MG THRSP LMBRD1 DENR USP17L12 YJEFN3 TSPAN7 RSRC2 TCEA3 NCF4 MICAL2 DHRS7B AGBL5 THAP3 USP13 LCE2C FOXP1 GPR33 ZNF706 NR1D2 SNAP25 NCAPD2 ASRGL1 EPB41L4B SPI1 IMP3 RAMAC ATP5PB ZNF420 DLGAP4 PBRM1 SEPTIN4 KIRREL3 OR11A1 NIN PGAM1 CST2 EXOC8 HNRNPCL1 TIMM44 FAU SFRP2 IL17B DMTN NELL2 CSMD1 FAM228A SHLD1 DTD1 CORO1B PPP1R21 LACTB PDE6A GPN1

Column: 12975_2022_1038_MOESM5_ESM.xlsx-Astrocyte_PSD_vs_PSND-Unnamed_6
Caption: PSD vs PSND for each cell type were tabulated (Fig. 1G and Supplementary Table **4**)  Supplementary file5 (XLSX 778 kb) Supplementary Table 4_ Full microarray DEG list
Genes (614): GNAT3 ADH1B LAMB4 ERCC3 NUFIP1 KLK4 RPIA VN1R1 NSFL1C ELP1 ARL14EP TRHDE SLA HECW1 SCAP MYH1 ZP3 PGRMC1 STEAP1 SUMF2 BCL2L10 POLA2 EXOC4 RING1 MIF4GD GFOD1 CENPQ GJD4 ABLIM1 PCCB GOLGA8G GPT SLC12A4 PODXL HPS4 PHF24 TIMP1 KLHL22 RABIF VASH1 NFXL1 RASL10B MICA BEX1 AKAP3 CACFD1 ACAA2 PIAS1 AGAP2 CPXM1 HOOK3 GFPT2 IL17B LNX1 AKAP12 GSTM2 TIMP3 MRPS22 SOBP BCL2L13 ZNF28 SLC35G2 AMDHD2 ATG14 CCDC163 MOB3A DENND2B SRSF1 TRIM10 ABHD14A TLE3 SLC25A31 PGM5 TMSB4Y DRD3 RARB BBS12 TIMM23 IFT80 SYT13 BTN2A2 C7orf25 INCENP DEXI SMPD1 SPICE1 TTC9 ITCH CAPN5 CASP12 TMED8 MIER2 ST6GAL2 TMEM167A CDC73 TRPM7 GNG4 UBTD2 SNX13 PDGFRA SLC17A4 SOSTDC1 ILDR2 FANCB TACR3 POM121C FAM135B RABAC1 AP1S3 KICS2 TMEM254 LGALS8 MICOS10-NBL1 ADSS2 GPR62 ZNF573 PLTP ABI3BP SLC41A2 LTBP1 TMEM8B NR2C2 WDSUB1 NGEF PHF12 CD2AP CCDC160 MYLK IQCH EFHC2 CDH3 METTL18 ZNF114 SUCLA2 MAP4K2 SIRAL2 CYP17A1 SZT2 SEMA4C MAEA ARMCX1 OSMR NMRAL1 LRRC57 NCAPH ORC1 CHMP5 LRRFIP1 CELF1 ZNF233 SDCCAG8 PXMP4 FAM217B TAF6 EHF DDOST SSR1 HEY2 TAF6L RRH SUMO1 PIAS4 DLGAP2 PTGER2 PHC1 OTUD7B SLC3A2 USP4 FANCM RAMAC DISP2 LACTB CALN1 SORBS2 ZNF354B CIPC ZNF546 COPS9 MSANTD4 MRPL35 CREB3L2 ATXN7L3 PLGLB1 FGFR3 KNDC1 BOLA3 CABP2 EPHA5 GABARAP MAP2 FAM186B FBXO21 FAM204A COL4A3 FAM13A DNAJC17 EIF3K SHC4 ZNF502 CYP4X1 KLHDC10 GRM3 DYRK1B TMEM131L TET3 USP25 HYOU1 KCNQ3 ITPR2 CYRIB LHFPL2 NECTIN2 MAP3K13 EXO5 ZNF510 STAG1 LMOD1 BRD10 C5 ZNF791 SCO1 CKS1B SRSF6 OR2J1 HS3ST4 PGAP2 GMPR FMN1 C3 GALT FBN2 PNPLA8 DPF1 PSD3 DOC2A APOBEC3F WSB2 KATNIP LRIG1 ETFRF1 MUC19 BUB1B PDIA6 PABPC4 DEK RB1 MAGI3 MTRF1L FBF1 APOL4 CENATAC CMPK1 TRAF3 DUSP4 DRP2 LRRC36 NUP43 PARP8 CDY1 PITRM1 CABYR CEPT1 FRAT2 GFUS ITGBL1 AK4 B3GALT2 CCL22 DYRK3 FBL TRIM37 KDM4A TFG GOLGA6L6 RUNDC1 FAM135A DNAH3 ASAH1 MAT1A ACER3 KCNC3 PJA1 TTN CHML DLX1 GDAP1 GALR2 CDK11B MRAP2 PTPRT LUZP2 CFAP210 RARS2 DENND4C OGA CADM3 HECW2 CDR2 DIPK1A CUX1 HMGXB4 HMGN2 CARD19 PEMT SEMA3F OR10J5 MEPE C8orf76 OR5A1 LRRC47 SENP5 CCDC9B HIGD2A SEC13 MLEC DTWD2 CEP57L1 BAIAP3 KBTBD7 ELMOD2 KCNH4 IFT46 IMMP1L DDIT4 IL22RA1 PABPC1L ERI2 TFEC AKIP1 UBE2L6 PYGL ARLN IFT43 PPFIA4 ZNF780B LRRN2 NCF4 ZC3H6 ARPC5 RAB30 INTS3 SHLD2 ADAMTSL3 OAS2 DUSP23 MAP2K6 IFNA8 PDE4B ARHGAP42 AARS2 YBX1 TCF15 ZNF548 FNIP1 POLB ZNF615 DCP1B ZNF846 TMEM80 PDP2 CSNK1E TMPRSS4 MRPL37 OPRK1 FGF23 ITGA7 FAM193B CT45A5 MDGA2 BRINP3 HMCES PLK1 FAM171A2 AKIRIN1 PPIAL4G TMEM234 LCP2 KATNB1 C5orf15 MATN1 VXN MMS19 WWP1 EYA4 HSD17B3 PLEKHM3 INPP5D MOCS2 ADGRG3 KCTD6 NCAPD2 CYB5R5 VIRMA TSTD3P DNMBP TAF3 TNFRSF1A SCN7A USP26 CORO1B EGLN3 ZNF135 WDR1 RETREG1 SEMA4F PAX6 DESI2 CXCL12 BTF3L4 NMI KANK1 CPNE6 EFCAB13 ADAM2 HAPLN3 TVP23B CTPS1 ZNF394 ACTR8 TAP1 DTD2 SPOCK1 LAIR1 RCOR3 ZNF738 INSC ADAM12 RHOG FAM114A1 NPL ARAP3 DNAJC2 PFKFB2 VANGL1 ALYREF RAB3IL1 LRRC74B GMCL1 IL6 HNRNPF BMS1 NSA2 OR1S2 CYFIP2 DYRK1A NCBP2AS2 RNF130 SNRPC CDC40 CCN6 MTA1 PTGFRN OR2A4 PPP1R12C TTLL3 RAB11B KANSL1 TMEM221 PHF19 HSCB ITPKC LRRC10B AFF1 TOX3 NEUROD2 SH3BP5 SHANK3 EIF4ENIF1 FCHSD2 HMG20A MAPKAPK2 AP2A2 GRN MTA3 GDPD2 GOSR2 CCNF RAMP3 SLC17A7 NALF1 RPS6KA1 USP17L15 TRPC4 SEMA3A TMEM65 ZFHX3 OR8J1 APLF KLF1 BMP1 ASCL3 CRIP3 C1orf116 CENPU TNFSF12 ZFP3 OXCT1 SRGN GBA1 PDCD10 MORC2 GPX1 ASCL5 ELP4 RFXANK SLC2A9 ROCK1 CLASP2 VANGL2 CCNE1 TMEM25 TIMELESS LTV1 FCGR1A ZSWIM3 PCDHB3 NACAD NTPCR PADI6 UCP2 OR1S1 C11orf21 TCEAL6 AJAP1 SURF4 ESYT1 VRTN ATP8B1 IDS PEX1 CBX1 DHPS F3 DUSP3 CCDC34 VPS11 ZNF282 CDC27 AP3B1 CDK9 AQP4 ZFP36L1 IQCB1 AOC2 EFNA3 MEF2C TLE5 CRADD ASPSCR1 ST6GALNAC3 KIF5C TM9SF1 JADE2 PLXNB2 RFX4 NDUFB11 SERHL2 SPAG17 AGT ORC2 VAC14 XKR9 YTHDF3 EXOSC9 DUOX1 NF1 NLGN1 BRCA1 SPIN4 THTPA PECAM1 CD44 ANGPT2 SCRN2 XIRP2 CTDSPL MYADML2 ZNF275 SNCAIP VPS52 MINDY3 ZNF91 TMX1 COG4 ZNF526 RFX5 PHF14 ADCY2 FLT3 SLC45A3 HPN ELMOD3 MTAP SLC16A9 OR51Q1 ARHGEF10 CD99 DHX58 DNAJC22 SGPP2 PPIAL4C MYC CEACAM18 ELL PPP5C PYGO2 ASIC2 ANXA5 EZH2 ADAMTS12 OVCH1 SFRP2 REEP6 ST8SIA1

Column: 12975_2022_1038_MOESM5_ESM.xlsx-E_cell_PSD_vs_Control-Unnamed_6
Caption: PSD vs PSND for each cell type were tabulated (Fig. 1G and Supplementary Table **4**)  Supplementary file5 (XLSX 778 kb) Supplementary Table 4_ Full microarray DEG list
Genes (1085): ZNF180 FBLIM1 NOP2 PPM1B PDAP1 TECPR1 LCE1B RPS6KB1 RHBDD2 PCDHB12 RPL10A FAM120B HMHB1 RNASEH2C JOSD1 CLEC4E PEDS1-UBE2V1 SCG2 LRRC37B TUBGCP3 SESN3 OR7E24 ARHGEF2 PDE12 GDI1 ZNF699 JAZF1 UST SFN CNTN6 SLFN11 LONRF3 SORBS2 CARTPT MTUS1 SAMD3 COPS9 SLC12A6 ALG9 PDHX FEN1 HNF1A EXT2 NPM2 GPR42 FEZF1 MTO1 PCCA HSPE1-MOB4 GPR161 CISD2 OR6A2 ABCA9 VPREB1 SNRPC CYB5D1 HNRNPLL MIA2 GLI4 MINPP1 RAD50 DDA1 TMEM250 ATP8B1 SEC61G HGSNAT EME1 MTF1 DRC4 SOCS4 MCAT TAMM41 ALPL FABP3 ZC3H3 OXLD1 ST6GALNAC4 SAPCD2 MACROD1 POLR2K NAIP CTDP1 FSD1L PCBD2 COLEC10 LSS CHCHD2 MAN1A2 DNAAF10 STXBP5 ZNF121 MYH11 MTMR1 XCL1 TOR1B SFTPD SLC36A2 KLHDC4 ORAI3 TPD52 NDUFS4 NR2C2AP BHMT SEC23B SDHC ITGA9 ZNF793 SUPT16H BSCL2 GNB5 KRT26 TNFRSF4 NTNG2 BCKDHA NUP62CL TPPP HPF1 LCA5L OR52B4 H2AC4 NFATC2 RTL8C SH3BGRL3 UQCRH ST8SIA6 INSYN2B FUT9 DEFB127 ANKRD33 ZNF780A SLC35G5 ACOT9 LCN10 MORN3 FHAD1 LAMC1 PRSS16 MRPL38 BEST3 TIGD6 CIART SH3BP5L SHC2 AVEN HELLS ACTG1 GUCA1C TBC1D32 NECTIN4 NUTM1 RUFY1 INVS CUEDC2 SLC38A3 EXOSC2 OR7A5 MYOF MTFMT RNF220 BTAF1 CHST11 TM2D3 CDS2 NOD2 RANBP2 RAP2C TOPBP1 TRIM22 ATP2B2 BHLHE23 KCNJ9 UBR7 ZFP14 MLLT1 ACACB USF1 RAD52 GNG2 AGER TCTN2 PDIA3 CNP PDCL IQSEC2 RBM28 UQCC5 SMKR1 SLC25A27 TGM4 ZNF705D LTO1 KRT17 CSE1L INSL3 SPAG5 CSRNP1 SLAMF6 HMOX2 MRNIP PSMC4 PSD3 CYP3A4 GSTA5 LMOD1 HSD17B7 TIGD5 P4HB GRAMD1B PHKA2 AP1S1 TTF2 RASSF5 AKTIP CDKN2AIP OR10G7 ARL5A DNAJA3 TXNDC15 CENPQ MYEOV HAPLN2 SHISA4 ADAMTS17 CLCN4 L3MBTL3 RGS13 FGF16 OXER1 ZNF724 PTX3 HLA-A TRIM64 IL33R MFGE8 STYXL1 WDR7 CAST MAGEE2 RSRP1 PLCE1 DMTF1 CMKLR2 RBP1 PPL BIK EMC6 ELP5 STX8 ARMS2 R3HCC1 PEX5 TSGA10 RCC2 OR2AE1 CA1 HLTF CTTNBP2 CLDN8 CHAC2 ACAN NSUN3 KAT6B ZNF565 ZNF517 RANGRF TXNRD1 APEH MBD3L1 SLC25A19 DSTYK CHRM2 STARD10 GNG12 TMEM205 RACGAP1 LRP12 AMTN SHPRH ATAD5 UAP1L1 TMEM52 PRDM1 FTCD IL2 UPK1A GSTM2 VAMP1 DSCAM DNAH11 KRT84 XRCC5 NKRF TAS1R3 PLEK EXOC3L2 KAT2A CFAP96 NOMO1 HHAT PTGER1 UNC5B MAPKAPK3 CAV2 SETD6 REC8 STKLD1 BCL7A RGS8 ZFP36L2 TMEM116 GZMK GPAA1 LYN ZHX2 MRPL27 DYNLT3 TOX3 NCKAP5 IL36G RNF39 POPDC2 TBC1D8 CAV1 USP49 MIPOL1 EIF2AK3 OR10G9 PPP1R12C COMMD5 SMIM22 TAPBP YME1L1 TRHR KLC1 PIK3C3 NPRL3 CCDC42 RNF148 HRNR PPM1E TTC23 MYF5 CCL23 H4C8 RUNX1 OR1S2 KRT19 ETNK2 OR7C1 ZNF429 SELE VSNL1 MARVELD3 OAZ1 IRF2BP2 SCCPDH NPTX1 FNBP4 CHSY1 ZNF747 ETS1 CD34 KCTD2 SVOPL NTHL1 ATP2A2 SLC9D1 UBE3D FCGR3B HORMAD2 RBMS3 TMEM200B ZNF84 PTPRB PNPLA4 ARHGEF25 DHTKD1 MFAP3L ENY2 PSTK PPP1R13B OBP2B CFAP44 MYCBPAP ZNF501 SKIC3 RCOR2 SLC7A6 BARX2 AP1G1 NRIP2 KRTAP27-1 FAS THSD7B CCNA2 ANKRD16 HMGN1 HDGFL2 ECI1 RAB21 SMAP2 ANXA6 H2AC15 RRM2 ASAP3 DCUN1D4 CCR8 WDR93 ARV1 KCTD9 TDP1 RAB2A LRRIQ1 PCSK6 FBXO6 VSTM4 UBXN2B SLC6A20 POP7 KRTAP19-4 IL17RA CFAP144 DYNC1LI1 PFKM SPATA46 GOLGA6A GARIN4 PCGF6 CIMAP3 HP1BP3 LDB3 PTGDR ABCD2 ADARB2 KYNU SLC16A10 PHETA1 SMARCAL1 PREX1 ANAPC10 SAG LYSMD3 LRRC10 ENTPD8 VCL FGL2 KPNB1 ARHGEF26 M6PR CROCC NUCB2 E2F1 SLC9A2 CNN1 XPC PKD2 HYAL4 CLEC10A GNAI2 SIAE CYP4B1 PGAP1 ZNF124 OR2T29 BHLHE41 STEAP1B DGKK MTA1 ERCC2 SLC24A1 CLSTN1 LSM3 YIPF4 SLC16A1 ZNF382 DGKD DHCR24 PRSS48 CXCL12 VPS13B PPP4R3A MTFR2 RPRD1B YIPF5 FOXD3 ZNF470 POGZ DIP2C IQCF3 ARPP19 SHISA9 CLASP2 CTDNEP1 FBN1 CUEDC1 ANGPT2 NARS1 CLPS SPHK2 GJB1 CLP1 PGPEP1 ZNF526 AP4B1 C15orf62 TMEM39A CLDN6 ZNF549 UGT2B17 PPP1R3C TRPV1 PDE6D SCGB1C2 FARS2 PCID2 MYBBP1A LRIG3 C1QA CIB4 RSAD2 MAP7D2 DEAF1 UBE2K VAT1 HMGB1 UBAC1 ROBO4 CLEC18C COG5 BMPR1B SPAG16 GFRA1 RTKN C19orf44 LIN7A SETDB2 TEC TEX2 TJAP1 PRKCG ZFR CES4A ACAA1 ARHGAP31 LRIG1 CRYAA NFATC3 DECR1 GP1BA XPO6 AFG2B MAGEA8 CLCN6 TEKT2 CWC22 ACBD5 ANKRD44 MED4 INSM2 DNAH10 FAM133A ZNF512B COL1A1 AMMECR1 TNIK ZNF705G HELZ FADD WDR26 SPINK1 ZXDB HEPACAM JCAD HLCS JAKMIP3 H2BC14 GRHL1 SYAP1 CYP7A1 CTSH AKR7A2 AREG FGD3 DEPDC5 FAM47B LIN28A TIMM23 PLEKHG7 GSPT2 GOPC CRNN LARP6 OR51D1 TCERG1 OR1S1 MOB1A CNGA4 DNAH5 SAYSD1 TMEM244 CGGBP1 AP5M1 SPN LDB2 RIMOC1 ANKRD60 PPP4R3B ADORA1 DES ZRANB2 TRUB1 IPO5 DPP8 DEFB108B PLEKHA3 ZNF212 PRKN KCNE1 LZIC OR4A16 SDE2 ARHGEF10 BPI TTN HYCC2 IKZF3 EFTUD2 ADGRA2 LAMA2 ATPAF1 CFAP410 PCDH19 MRPS7 SH3D19 ZNF45 SPART FLYWCH1 SLC35A5 TMIGD1 ZFPM2 VPS11 DEFB116 CAPNS1 EIF2A B3GALT1 MGST3 ELF1 CYP2W1 SLC71A2 ICAM2 FAM110A MRPL50 STX12 ZNF527 PICK1 ARID5A SLC35E3 ZNF8 FTMT CROCC2 DYDC1 DDAH1 NFKB1 SLC6A13 C1orf56 ASCC1 DPM2 SMYD3 BCOR BRPF3 ATP6V0B MGAT1 AACS HHIP MAN2B2 PPP2R2A BCL2L11 DTNA TP73 DDHD1 SOX14 ACP6 ROPN1B ITGAX VPS37B CGNL1 CLN8 DCP1A COX4I1 FNDC5 RFX3 SLC25A28 SHISA3 MAPRE2 WDR48 AOC2 PTPN20 GLIPR1 RBM25 ENKD1 USP39 ZBTB21 CCDC50 ERAL1 DRAM2 HEXB TM9SF1 ARMCX1 TPRG1 USP6NL OGA GIP TBC1D30 APLP1 NHERF2 SLC35F6 PAWR C16orf96 SLC67A2 MED29 CENATAC ABCC5 RSPH3 FCHSD1 ATXN1 SETD9 TIMD4 RBBP8NL SPANXN5 POU3F3 PTCH2 SIPA1L3 RHOT1 OPALIN DDX10 TMEM210 TMT1A QSOX2 LGALS12 ARMCX5-GPRASP2 ODAD4 C6orf132 LRCH3 DHH RAB1A ACTR6 PDE3B BEST2 AKAIN1 ANKH UNC13A CMA1 ZNF740 FCHSD2 TFR2 MYPOP SETD4 EVC MS4A2 RSPO1 EPB41L3 TRIM6 VPS13C PAK1 HNRNPH3 YARS1 SEC11C SPANXA1 NXN CTDSP2 IL27RA DNAJC21 RAD23A PLCZ1 TIMM13 SLC6A6 SLC22A17 B3GNT2 LENG9 TTC17 PRKG1 GABPB2 NEXN ELOVL2 CISD1 SDHAF1 ZC3H7B PRPS1 ZC3H11D ZNF621 POLR2G HMGB4 GZMH SNED1 CAMK2B FBXO30 TMEM64 CYP2E1 NFIA CD1C BCL7C ERMARD PTGFRN FRMD4A HYOU1 LSM8 FMNL2 PIGL TFAP4 SERTAD4 TNFSF12-TNFSF13 PRPF38B NADK2 MYO1C TNFAIP3 COL4A4 CLTA LCE5A MATCAP1 INTU SULT4A1 SPAG1 GABRG3 DEFB1 NAB1 THUMPD3 TXNDC9 EIF3J NPY4R RHOA ST20-MTHFS DRC11L MB TIPARP CDO1 LIPI ZSCAN5A SLC19A1 KCNIP3 PITPNA PKIG IPO8 ACO1 LRRC74A SLC17A7 SLC26A5 MTFR1 SYT11 CYTH1 SSX2IP CSGALNACT1 TCL1A IVD PRKAB1 IFNA2 ARL3 METTL4 VCP MFSD1 ADAR PCYOX1 LHPP IP6K1 CPED1 MC4R SERF2 EPM2A PABPC5 TRAT1 TMSB15A TRPS1 PTTG2 AZU1 CHST8 SLC22A24 ENGASE PON3 SEC62 ATP5IF1 DMRT1 TEKT4 ZBTB45 BTNL2 FHL5 TULP3 CCDC85C TVP23B SEBOX TMEM230 OAS1 KCNAB3 BNIP5 RICTOR CCL16 DHX16 ADH7 GRK4 ZNF550 FBXO28 AKR1D1 FHIP2B SNTB2 PPP1CB GLS CTBS CALM3 CRLF3 SKA2 FABP6 HPCAL1 DNALI1 ST7L PPIC HOXC8 YEATS4 FERMT3 UEVLD DUSP9 SGK3 HPS4 CCZ1B ATP5MC1 CR1L TMEM236 H2AC20 UGT8 PRAC2 HS6ST3 ZBTB3 ALX4 TIMM10 MARCO CCDC43 DPY19L1 CD70 WFDC3 ZNF273 UNC13C AGBL1 CRABP2 LTBP2 CNTROB PCK2 ANO10 SEC14L2 LDHC PSMD2 CREG2 SNX5 MSN THAP11 STAT2 A3GALT2 RPS6KA1 FBL GPR180 PLPP3 TRAPPC1 HNRNPA1L2 SIN3B RHO KYAT1 SF3B5 MPP7 OR8B4 BMERB1 SELENOI SPTBN4 ARHGAP15 SGPL1 VPS45 KRR1 CT47B1 ATOH1 PRDM13 CXorf65 SUMO1 B3GAT1 LYAR ZNF512 SMOC1 ALAD PARP10 TIMM8B GASK1B PNMA2 FAM153A ZKSCAN7 RASD2 ADGRG5 MPZ ACTA1 KRT12 GALNT10 C11orf71 ACOXL DEMA1 TSBP1 TSACC ABCC9 ACAT2 ISOC1 KDM2A WASHC4 HID1 KLLN CHCHD10 GPR137C S100P GOLGA6L2 CCDC112 ZNF264 MAP1S ULBP1 EMID1 MYADM ZNF502 UQCR11 PCSK7 PAK2 NCK1 PIF1 AKT1 PLA1A EXT1 AMER1 FKBP4 ETFB SYT14 MON1A ASPA MCRIP2 LYZL2 ANKRD62 ATF7IP CDH11 MEIS3 FAU MAP1LC3A RPP30 CAMK2D POC1A SPNS2 DHCR7 EIF4E2 AP1M1 RBM26 RNF157 P2RY4 LDLRAD3 KRT6B RCAN2 OR52E6 NIPAL2 RFX4 CELF2 TRIM64C SIRAL2 OCM B4GALT1 ASB1 LARGE2 NUP43 WFDC13 IRS2 DHX40 SENP2 PLD3 AR LY6G6D ANKLE1 BARHL1 OR52K2 S100B STXBP3 PLA2G12B TRO FGFBP2 SYK DOP1A AGPAT2 ZBED3 OR5AR1 STPG1 CCNDBP1
